Paper: PMC5332900
Source: Rummagene, which extracts columns of genes from supplementary tables. Genes are given as human symbols even where the study used another organism, and not in the table's order.

Column: jcav08p0479s1.xlsx-dep-Gene_Name
Caption: 2D LC-MS/MS, among which 77 upregulated and 111 downregulated proteins in colon cancer (Table **S1**)  Table S1  Click here for additional data file
Genes (173): ACADVL, ACTC1, ADH1C, AGR2, AIFM1, ALB, ANPEP, ANXA3, ANXA5, ANXA7, AOC3, APP, ARHGDIB, ASAH1, ATP2A3, ATP5F1B, B2M, BCAP31, CA1, CA2, CALM1, CALR, CAPRIN1, CAT, CAV1, CAVIN1, CEACAM5, CHGA, CKB, CKMT2, CLCA1, CNDP2, COL12A1, COL14A1, COL1A2, COL6A1, COL6A3, CORO1A, COX5A, COX5B, COXFA4L3, CSE1L, CSRP1, CST3, DCD, DCN, DDX21, DDX27, DES, DRG1, ECHS1, ENO2, EPB41L2, EPB41L3, EPPK1, EPX, ERLIN1, ETHE1, FABP1, FASTKD4, FCGBP, FERMT1, FGA, FGB, FGG, FKBP2, FKBP4, FKBP5, GAPDH, GC, GCG, GLIPR2, GRPEL1, GSN, H1-0, H1-4, H1-5, H2AZ2, HBA1, HBB, HBD, HIBADH, HK1, HMGB3, HMGCS2, HNRNPC, HSD11B2, HSDL2, HSP90AA1, HSP90AB1, HSP90B1, HSPD1, HSPG2, HSPH1, ITLN1, KRT19, KRT20, LCP1, LDHA, LGALS3, LGALS4, LONP1, LRPPRC, LUM, MANF, MAP4, MARCKS, MCM2, MRPL12, MSN, MUC13, MUC2, MYH10, MYH11, MYLK, MYO6, NAA10, NDUFV3, NPM1, NUCB2, NUCLEOLIN, OGN, PADI2, PCCA, PDCD4, PDIA4, PEBP1, PFN1, PGM1, PLS3, POF1B, PPIB, PTCD3, PYCR1, RANGAP1, RBBP7, RNASE3, RSL1D1, S100A10, S100A11, S100A8, S100A9, S100P, SELENBP1, SERPINH1, SET, SF3B1, SHTN1, SLC12A2, SLC25A24, SLC3A2, SNX12, SQOR, SSB, STOML2, SUCLG2, SUPT16H, TFRC, TOP1, TPI1, TPM1, TPSB2, TRAP1, TRIQK, TTLL12, TXNDC5, UGDH, UQCRH, VDAC1, VIM, VPS35, YWHAG, ZG16
